Paper: PMC7891666
Gene lists read by software from the paper's tables and supplementary files (Rummagene). Names were converted to human gene symbols, whatever the organism studied; row order is not kept.

Column: Table_1.DOCX-0-Gene
Caption: Ex Taq Kit (Takara), with β-actin as a reference control. Primers are listed in **Supplementary Table 1**  Click here for additional data file
Genes (9): HMGB1 LEF1 NANOG POU5F1 PROM1 SOX2 TLR2 TLR4 TLR9
